Gene lists read by software from the paper's tables and supplementary files (Rummagene). Names were converted to human gene symbols, whatever the organism studied; row order is not kept.

Genes (1459): A1BG, AAMDC, ABCA2, ABHD14B, ABL1, ABRAXAS2, ACADM, ACADSB, ACE, ACHE, ACOT13, ACOX1, ACP1, ACP6, ACSL1, ACTA2, ACTN2, ACTN4, ACY1, ACY3, ACYP1, ADA, ADAM15, ADAM22, ADAM9, ADAMTS1, ADCYAP1R1, ADGRB3, ADGRE5, ADGRF5, ADH4, ADRA2A, AFAP1, AFM, AGRN, AGT, AHCY, AHNAK, AHSA1, AHSG, AHSP, AIDA, AIF1, AIF1L, AK1, AK2, AKAP12, AKR1B1, AKR1C4, AKR7L, AKT1S1, AKT2, AKT3, ALDH1A1, ALDH2, ALDH3A1, ALDH5A1, ALMS1, AMBP, AMDHD2, AMIGO1, AMIGO2, AMPD3, ANGPTL4, ANKMY2, ANKRD54, ANPEP, ANXA1, ANXA11, ANXA3, ANXA4, ANXA5, AOC3, AP1G2, AP2B1, AP3B1, AP3S2, APBB1IP, APCS, APEX1, APLP1, APOA1, APOA2, APOB, APOBR, APOC1, APOD, APOE, APOF, APOH, APOL1, APOM, APPL2, APRT, ARF6, ARFIP1, ARG1, ARG2, ARHGAP1, ARHGAP25, ARHGAP30, ARHGAP45, ARHGEF1, ARHGEF12, ARID4B, ARL2BP, ARSA, ARSB, ART3, ASAH1, ASPN, ASPSCR1, ASRGL1, ASS1, ATF2, ATG16L1, ATOX1, ATP1B2, ATP1B3, ATP2B4, ATP5PO, ATP6V1D, ATP6V1F, ATP6V1G1, ATP6V1G2, ATRN, ATXN10, ATXN2, ATXN2L, ATXN3, AXIN1, AXL, AZI2, B2M, B4GAT1, BABAM1, BACC1, BAG3, BAG4, BAG6, BAIAP2, BAX, BCAM, BCAN, BCAT1, BCAT2, BCHE, BCL2, BCL2L1, BCL7B, BCR, BDNF, BGLAP, BID, BIRC2, BLMH, BLNK, BLOC1S2, BLVRB, BMAL1, BMPER, BNIP2, BNIP3L, BOLA1, BRD2, BRD3, BRK1, BRSK2, BST2, BTD, BTN3A2, C19orf12, C1QA, C1QBP, C1QL2, C1QTNF5, C1RL, C1S, C2, C2CD2L, C3, C4BPB, C5, C7, C8B, C9, C9orf40, CA1, CA14, CA2, CA3, CA4, CA8, CACNA1C, CADPS, CALB1, CALB2, CALCOCO1, CALY, CAMKK1, CAMLG, CANT1, CAPG, CAPS, CASC3, CASP7, CASP9, CAT, CBLN1, CBLN4, CC2D1A, CCAR2, CCDC134, CCDC28A, CCDC50, CCDC80, CCN2, CCN3, CCS, CD109, CD14, CD163, CD209, CD274, CD276, CD2AP, CD302, CD34, CD38, CD40, CD55, CD58, CD59, CD5L, CD63, CD74, CD82, CDA, CDAN1, CDC123, CDC26, CDC27, CDC37, CDC42BPB, CDH2, CDH4, CDH5, CDH6, CDK5RAP3, CDKN2D, CEACAM20, CELSR2, CEMIP2, CEP170, CEP290, CEP350, CEP85, CERT1, CES1, CETN3, CFH, CFHR2, CFI, CGN, CGREF1, CHCHD10, CHCHD6, CHGA, CHGB, CHI3L1, CHL1, CHLSN, CHMP1A, CHP1, CHRM1, CIAPIN1, CIRBP, CIT, CKB, CKMT1B, CLASP1, CLEC14A, CLEC2L, CLEC3B, CLGN, CLINT1, CLIP2, CLMP, CLNS1A, CLSTN1, CLSTN2, CLTA, CLU, CMC1, CMIP, CNDP1, CNPY4, CNTN1, CNTN2, CNTN3, CNTN4, CNTN5, CNTNAP2, CNTNAP4, COCH, COL15A1, COL18A1, COL1A1, COL2A1, COL3A1, COL4A1, COL4A4, COL5A1, COLEC12, COMMD1, COMMD9, COMP, COMT, COPB2, COPE, COQ7, CORO1A, CORO6, COX5B, COX6B1, CPE, CPLX2, CPM, CPOX, CPPED1, CPQ, CPTP, CPVL, CRADD, CREBZF, CREG1, CRELD1, CRELD2, CRH, CRIM1, CRIP2, CRKL, CRTAP, CRYM, CRYZL1, CSDE1, CSF1R, CSNK1D, CSNK2A1, CSPG4, CSPG5, CSTB, CTBS, CTHRC1, CTNNA1, CTSD, CTSF, CTSH, CTSL, CTSS, CTSZ, CWC15, CXADR, CXCL12, CXCL14, CXCL16, CYB5A, CYB5R2, CYTH3, DAAM1, DAB2, DAG1, DARS1, DBI, DBN1, DBNL, DCBLD2, DCN, DCTD, DCTN1, DCTN2, DCTN6, DCTPP1, DCUN1D1, DCUN1D2, DCXR, DDA1, DDI2, DDX1, DDX25, DECR1, DEFA1, DENND2B, DENR, DFFA, DGCR6, DGKA, DGKZ, DHODH, DHPS, DIABLO, DKK3, DLG4, DNAJA1, DNAJA4, DNAJB1, DNAJB14, DNAJB2, DNAJB6, DNAJC21, DNAJC6, DNAJC9, DNER, DNLZ, DNM1, DNM3, DNMBP, DNPEP, DNPH1, DOC2B, DOCK9, DOK1, DPP10, DPP6, DPP7, DPY30, DSG2, DTD1, DTNB, DTX3, DTYMK, DUSP3, DUT, EBAG9, ECE1, ECHDC3, ECHS1, ECI2, ECM1, EDIL3, EDNRB, EEF1D, EFCAB14, EFEMP1, EFHD1, EFNB2, EGFL7, EGFR, EGLN1, EHBP1, EHD3, EIF2AK2, EIF2S2, EIF4B, EIF4G1, EIF4G3, EIF5, EIF5A, ELAC1, ELAVL4, ELN, ELOA, ELOB, ENAH, ENG, ENO1, ENO2, ENO3, ENOPH1, ENPEP, ENPP2, ENPP6, ENSA, ENTPD2, ENTPD5, ENTPD6, EP300, EPB41L5, EPHA10, EPHA2, EPHA4, EPHB4, EPHB6, EPHX2, EPPK1, EPS8L2, ERBB2, ERBB3, ERBB4, ERC2, ERCC1, ERP29, ERP44, ESAM, ESYT2, EVI5, EXOSC10, EZR, F11R, F12, F2, F3, FABP1, FABP3, FABP4, FABP5, FAM13A, FAM171B, FAM3C, FARSA, FAS, FBLN2, FBP1, FCGR2A, FDX1, FES, FGA, FGF12, FGFR2, FGR, FH, FHIP2A, FHIT, FIS1, FKBP1B, FKBP4, FKBP5, FKBP7, FKBPL, FLRT2, FLT1, FLT3, FLT4, FMNL1, FN1, FNTA, FOLH1, FOLR2, FOSB, FOXJ3, FOXO1, FOXO3, FRMD4B, FRZB, FSTL1, FUCA1, FUS, FUT8, FXN, FYB1, FZD8, GABARAP, GABARAPL1, GABRA4, GAD2, GAL, GALNT2, GALNT7, GAMT, GAPDH, GAS6, GBP1, GBP2, GBP4, GC, GCC1, GCHFR, GET3, GFAP, GFER, GFRA1, GFRA2, GGA1, GGCT, GGH, GGT5, GID8, GIGYF2, GIMAP7, GIMAP8, GIPC2, GIPC3, GLO1, GLOD4, GLRX, GLRX5, GLYR1, GMFG, GMPR2, GNAS, GNE, GNPDA1, GNPDA2, GOLGA3, GOLM2, GOPC, GORASP2, GOT1, GPC1, GPD1, GPI, GPNMB, GPR158, GRHPR, GRIN2B, GRK5, GRN, GRPEL1, GRSF1, GSN, GSTM4, GSTP1, GSTT2B, GUK1, GYS1, GZMA, HADH, HAGH, HARS1, HBQ1, HBZ, HCLS1, HDAC9, HDDC2, HDGFL2, HEXIM1, HGF, HGS, HIP1, HIP1R, HK2, HLA-E, HMBS, HMGCL, HMGCS1, HMOX1, HMOX2, HNMT, HNRNPK, HNRNPUL1, HPCAL1, HPGDS, HRAS, HRG, HS6ST1, HSBP1, HSD11B1, HSDL2, HSP90B1, HSPA1A, HSPA2, HSPB1, HSPB6, HSPG2, HTR1A, HTR1B, HTRA2, HYOU1, ICA1, ICAM1, ICAM2, ICAM5, ICOSLG, IDUA, IFI30, IFIT1, IFIT3, IFNGR1, IFT20, IGF1R, IGF2R, IGFBP2, IGFBP4, IGFBP6, IGFBP7, IGHMBP2, IGLON5, IGSF21, IGSF3, IGSF8, IL16, IL18, IL1RAP, IL6ST, ILKAP, IMMT, IMPA1, IMPACT, ING1, INPPL1, INSR, IRAG2, ISLR2, IST1, ITGA2, ITGA5, ITGA6, ITGAM, ITGAV, ITGAX, ITGB1, ITGB1BP1, ITGB5, ITIH1, ITIH3, ITIH4, ITIH5, ITPA, ITPR1, ITPRIP, IVD, JAM2, JAM3, JCHAIN, JMJD1C, JPT2, JUN, KAZN, KCNC4, KCNH2, KCNIP4, KCTD5, KDM3A, KDR, KHK, KIAA0319, KIAA1549, KIAA2013, KIF1C, KIF22, KIFBP, KIT, KITLG, KLK6, KLKB1, KRT14, KRT17, KRT18, KRT5, KRT8, KYAT1, KYNU, L3HYPDH, LACTB2, LAIR1, LAMA1, LAMB1, LAMP1, LAP3, LARP1, LAYN, LBP, LBR, LCN2, LCP1, LDLRAP1, LEO1, LETM1, LGALS3, LGALS3BP, LGALS8, LGALS9, LGMN, LHPP, LIFR, LILRB1, LMNB1, LMNB2, LMOD1, LONP1, LPA, LPCAT2, LPL, LPP, LRCH4, LRG1, LRIG1, LRP1, LRP11, LRP2, LRRC59, LRRN1, LRTM2, LSP1, LTBP2, LTBP3, LUZP2, LXN, LYAR, LYN, LYPLA2, LYVE1, LZTFL1, M6PR, MAD1L1, MAEA, MAG, MAN1A2, MAN2B2, MANEAL, MANF, MAP1LC3B2, MAP2, MAP2K6, MAP3K5, MAPK13, MAPK9, MAPKAPK2, MAPRE3, MAPT, MARS1, MATN2, MAVS, MAX, MB, MCEE, MCFD2, MDGA1, MDH1, MDK, MECR, MED21, MEGF10, MERTK, MESD, MET, METAP1, METAP1D, METAP2, MFAP3L, MFAP4, MFGE8, MGLL, MICALL2, MIF, MINDY1, MLLT1, MMP9, MMUT, MNDA, MOCS2, MORC3, MORF4L1, MORN4, MPHOSPH8, MPI, MPO, MPRIP, MRC1, MRI1, MRPL24, MRPL28, MSRA, MTDH, MTHFSD, MTPN, MTR, MTSS1, MTUS1, MYBPC1, MYCBP2, MYDGF, MYH4, MYH9, MYL1, MYL3, MYL6B, MYO6, MYOM1, MYOM2, MYOM3, MZT1, NAAA, NACC1, NADK, NAGA, NAGK, NAMPT, NAP1L4, NAPRT, NARS1, NBL1, NBN, NCAM1, NCAM2, NCAN, NCF2, NCK2, NCLN, NCS1, NDRG1, NDST1, NDUFB7, NDUFS6, NEB, NECAP2, NECTIN2, NEDD9, NEFL, NEK7, NELL1, NELL2, NENF, NEO1, NEXN, NFASC, NFAT5, NFIC, NFKB1, NFKB2, NFU1, NFX1, NGFR, NGRN, NHERF1, NHLRC3, NID1, NID2, NINJ1, NIT1, NIT2, NLGN1, NLGN2, NME1, NMI, NMT1, NOMO1, NOS1, NOS3, NOTCH1, NOTCH2, NOTCH3, NPC2, NPDC1, NPL, NPM1, NPTX2, NPTXR, NPY, NRCAM, NRGN, NRP1, NRXN3, NSFL1C, NT5C, NT5C1A, NT5C3A, NT5E, NTRK2, NUB1, NUBP1, NUDC, NUDT15, NUDT16, NUDT5, NUMB, NXPH3, OCLN, OGA, OGFR, OGN, OMD, OMG, OPLAH, ORM1, OSBPL2, OTUD6B, OTUD7B, OXCT1, P4HB, PACS2, PADI2, PAFAH1B3, PAFAH2, PAG1, PAGR1, PAK4, PALLD, PALM, PALM3, PAM, PARK7, PARP1, PAXX, PBLD, PBXIP1, PCBD1, PCBP2, PCDH17, PCDH7, PCDH9, PCDHB15, PCNA, PCOLCE, PDAP1, PDCD5, PDE1C, PDE4D, PDE5A, PDGFRA, PDGFRB, PDIA3, PDIA4, PDIA5, PDLIM5, PDLIM7, PDP1, PDXDC1, PDZD2, PEBP1, PECAM1, PECR, PENK, PF4, PFDN2, PFDN4, PFDN6, PFKFB2, PGD, PGM2, PHACTR2, PHLDB1, PHOSPHO1, PHYKPL, PI16, PIK3IP1, PIKFYVE, PITHD1, PKD1, PKD2, PKLR, PKN3, PLA2G15, PLAUR, PLCB2, PLEKHO1, PLG, PLIN1, PLIN3, PLPBP, PLSCR3, PLTP, PLXDC1, PLXNA4, PLXNB2, PMS1, PMVK, PNMA1, PNPT1, PODXL, PODXL2, POLR2A, PON1, PON2, POSTN, PPBP, PPIB, PPIE, PPIF, PPL, PPM1A, PPM1B, PPM1F, PPME1, PPP1CC, PPP1R12A, PPP1R14A, PPP1R2, PPP1R9B, PPP3R1, PRC1, PRCP, PRDX1, PRDX2, PRDX3, PRDX5, PRDX6, PREB, PRELP, PRKAB1, PRKAR1A, PRKAR2A, PRKCQ, PRKD2, PRKG1, PROCR, PROS1, PRTN3, PRUNE2, PSAP, PSIP1, PSMD1, PSMD5, PSME1, PSME2, PSMG3, PSMG4, PSRC1, PTEN, PTGDS, PTGES2, PTGR1, PTK7, PTN, PTP4A3, PTPN1, PTPN6, PTPN9, PTPRC, PTPRR, PTPRS, PTPRZ1, PTRHD1, PTS, PVR, PXN, PYDC1, PZP, QPCT, QSOX1, RAB10, RAB27B, RAB2B, RAB37, RAB3GAP1, RAB6B, RABEPK, RABGAP1L, RAD23B, RALY, RANBP1, RANBP2, RANGAP1, RAP1A, RAPGEF2, RASA1, RASSF2, RBFOX3, RBKS, RBM17, RBM19, RBM25, RBP1, RBP7, RBPMS, RCC1, RCOR1, RECK, REXO2, RFC4, RGCC, RGMA, RGMB, RGS10, RICTOR, RIDA, RIGI, RILPL2, RNASE1, RNASE4, RNASE6, RNASEH2A, RNASET2, RNF149, RNF31, RNF41, RNF5, ROBO1, ROBO2, RPE, RPL14, RPS10, RRAS, RRM2, RRM2B, RRP15, RTN4R, S100A11, S100A12, S100A13, S100A4, SAA4, SAFB2, SAMD9L, SAP18, SART1, SAT2, SATB1, SAXO6, SCARB1, SCARB2, SCARF1, SCG2, SCGN, SCIN, SCN2A, SCN2B, SCN3A, SCN3B, SCN4B, SCP2, SCPEP1, SCRIB, SCRN1, SDC4, SDHB, SEC31A, SEL1L, SELENOP, SEMA3G, SEMA4C, SEMA4D, SEMA7A, SEPTIN3, SEPTIN8, SEPTIN9, SERPINA1, SERPINA3, SERPINA6, SERPINB1, SERPINB9, SERPINC1, SERPIND1, SERPINE2, SERPINF1, SERPINF2, SERPING1, SERPINH1, SESTD1, SETMAR, SEZ6, SEZ6L, SEZ6L2, SF3B4, SGSH, SH3BP1, SH3GL3, SH3GLB2, SHC1, SHD, SHH, SHPK, SIAE, SIL1, SIRPB1, SIRT1, SIRT2, SIRT5, SKIC2, SLC12A2, SLC16A1, SLC1A4, SLC27A4, SLC39A14, SLC4A1, SLIRP, SMAD1, SMAD2, SMAD5, SMARCA2, SMC3, SMNDC1, SMOC1, SMOC2, SMPD1, SMPD3, SMTN, SNAP23, SNAP25, SNAP29, SNAPIN, SNCA, SNCG, SNRPB2, SNU13, SNX15, SNX18, SNX2, SNX5, SNX9, SOD1, SOD3, SORBS1, SORD, SORT1, SOWAHA, SOX2, SOX9, SPAG1, SPARC, SPARCL1, SPART, SPINT2, SPOCK1, SPON1, SPP1, SPRED2, SPRY2, SPTBN2, SPTLC1, SRP14, SSB, SSBP1, SSC5D, ST13, STAM, STAT2, STAT5B, STAU1, STIP1, STK11, STK4, STOML2, STX16, STX3, STX4, STX5, STX6, STX8, STXBP1, STXBP3, SUGT1, SULT1A1, SUMF1, SUMF2, SUOX, SUSD2, SUSD5, SV2A, SYT1, TAFA5, TAGLN3, TANK, TAP1, TAX1BP1, TBC1D17, TBC1D23, TBCA, TBCB, TBCC, TCN2, TCOF1, TCTN3, TDRKH, TF, TFRC, TGFB2, TGFBI, TGFBR1, TGOLN2, THRAP3, TIGAR, TIMP2, TIMP3, TINAGL1, TJAP1, TMED1, TMED10, TMED8, TMEM132A, TMEM25, TMPRSS5, TMSB10, TNC, TNFAIP2, TNFAIP8, TNFRSF21, TNFSF12, TNPO1, TNR, TNXB, TOMM20, TOP1, TOP2B, TOR1AIP1, TP53BP1, TP53I3, TPD52L2, TPK1, TPM3, TPP1, TPPP3, TPR, TPT1, TRAF2, TRAF3, TREM2, TRIAP1, TRIM21, TRIM24, TRIM25, TRIM5, TSC1, TSC22D1, TSNAX, TSPAN15, TSPAN8, TST, TTN, TTR, TUBB3, TXLNA, TXN, TXNDC5, TXNL1, TXNRD1, TYRO3, UBAC1, UBXN1, UFD1, UGDH, UHRF2, UNC79, UNG, UROD, UROS, USO1, USP25, USP47, USP8, UXS1, VAMP5, VASN, VASP, VAT1, VCAM1, VCAN, VCPKMT, VGF, VIM, VIPR1, VPS28, VPS37A, VPS4B, VPS53, VSIR, VSNL1, VSTM2B, VSTM2L, VTA1, VWA1, VWA5A, VWC2, VWC2L, VWF, WARS1, WASF1, WASF3, WASL, WDR46, WWP2, XRCC4, YWHAQ, ZCCHC8, ZFYVE19, ZHX2, ZNF830, ZNRD2, ZPR1
Column: 41588_2025_2291_MOESM3_ESM.xlsx-Table_S27-Unnamed_2

Paper: PMC12425806 (part 6 of 6)
